Source: Rummagene, which extracts columns of genes from supplementary tables. Genes are given as human symbols even where the study used another organism, and not in the table's order.

Genes (7): ALG13, OTUD1, OTUD3, OTUD4, OTUD5, OTUD6B, YOD1
Column: ol-18-05-5417.nxml--OTUD; ol-18-05-5417.nxml--A_Lung_adenocarcinoma_vs_normal; ol-18-05-5417.nxml--Unnamed_0
Caption: the OTUD subfamily members, only OTUD6A was not detected. The datasets are presented in **Table IV**  Association between OTUD isoforms and pathology subtype in patients with NSCLCGeneOTUD1OTUD2OTUD3OTUD4OTUD5OTUD6BALG13

Genes (8): ALG13, OTUD1, OTUD3, OTUD4, OTUD5, OTUD6A, OTUD6B, YOD1
Column: ol-18-05-5417.nxml--Isoenzyme

Paper: PMC6781715
